Gene lists read by software from the paper's tables and supplementary files (Rummagene). Names were converted to human gene symbols, whatever the organism studied; row order is not kept.

Genes (120): ABCA13, AEBP2, AFF1, AGAP2, AGPS, ANKHD1, ANKHD1-EIF4EBP3, ANKRD17, ANKRD30A, ANKRD30BL, ARRDC4, ASIC2, ATXN7L1, BIRC6, CACNB4, CDCA2, CDH23, CDRT4, CERT1, CHN1, CHRNB1, CLTA, COL21A1, CPA6, CPED1, CYB5R3, DHFR, DLG2, DPP10, DRC3, DST, ELL2, ERC2, ERCC1, EXOC6B, FAR1, FMC1-LUC7L2, FMN2, GAS7, GDPD4, GRM1, GTF3C1, HFM1, JAK2, KIAA1217, KIF6, LRP1B, LYZ, MALRD1, MAP1LC3B, MPHOSPH9, MT-ATP6, MT-ATP8, MT-CO1, MT-CO2, MT-CO3, MT-CYB, MT-ND1, MT-ND2, MT-ND3, MT-ND4, MT-ND4L, MT-ND5, MT-ND6, NCKAP5, NHSL2, NPAS2, NRGN, NSG1, NUBPL, OPA1, OR51E2, PCCA, PDE3A, PDE4D, PEAK1, PECR, PID1, POM121L2, PPHLN1, PRSS12, PXDNL, RGS3, RHOBTB1, RHOT1, RORA, RUNX1, SAMD4A, SCUBE2, SEC62, SGPL1, SHISA9, SLC38A6, SLC39A11, SLC47A1, SLCO5A1, SMCHD1, SOS1, SPOCK3, SRA1, STRN3, TADA2A, TAF3, TAF4B, TAFA1, TECPR2, THBS2, TMED5, TMTC2, TVP23C, TVP23C-CDRT4, UBAP2, UNC45B, UTP23, VPS13B, WSB1, XPNPEP1, ZNF28, ZNF468, ZSWIM5
Column: ncomms12039-s2.xlsx-NSun3_targets-Unnamed_1
Caption: Supplementary Data 1Summary of NSUN3 miCLIP sites

Paper: PMC4931328
